Paper: PMC5486973
Source: Rummagene, which extracts columns of genes from supplementary tables. Genes are given as human symbols even where the study used another organism, and not in the table's order.

Column: v1.xml-TABLE_2-Alteration
Genes (12): BCOR CTNNB1 FBXW7 FGFR4 HRAS IGF2 KRAS MDM2 MYOD1 NF1 NRAS PIK3CA
